Source: Rummagene, which extracts columns of genes from supplementary tables. Genes are given as human symbols even where the study used another organism, and not in the table's order.

Genes (12): CEACAM6, FARSA, FBXO33, FCRLA, GMPR, HNRNPR, PTCD3, RPS7, SLC29A1, WDFY3, XAF1, XPO6
Column: 11325_2024_Article_3122.nxml-Table_1-HubGenes

Paper: PMC11450000
